Gene lists read by software from the paper's tables and supplementary files (Rummagene). Names were converted to human gene symbols, whatever the organism studied; row order is not kept.

Genes (14): CCL5 CXCL10 IL10 IL13 IL15 IL17A IL1RN IL2 IL4 IL5 IL6 IL7 IL9 VEGFA
Column: ijms-25-09691.nxml-Table_2-Unnamed_0

Paper: PMC11395667
